Paper: PMC5348369 (part 2 of 2)
Gene lists read by software from the paper's tables and supplementary files (Rummagene). Names were converted to human gene symbols, whatever the organism studied; row order is not kept.

Column: oncotarget-07-80967-s002.xlsx-Sheet1-Unnamed_9
Caption: number of supporting reads, inter and intra-gene, and exon boundary annotations are provided in **Supplementary File S1**
Genes (32): SFPQ, SLC25A6, SF3B2, TFE3, EIF2S1, GPRC5A, NRM, SYNJ2BP, THBS1, MCL1, ABHD11, SLC39A6, HNRNPA2B1, MYO18A, COL1A1, PPIF, CD63, MUC1, PRRC2A, RPN1, DYNC1H1, C1orf198, MYH9, IFITM2, CAB39, NUCLEOLIN, SCD, GNAS, HSD17B10, NQO1, SRRM2, LASP1

Column: oncotarget-07-80967-s005.xlsx-Sheet1-Unnamed_10
Caption: and exon annotations for these circRNAs are provided in Supplementary Files S2, S3 and **S4**
Genes (1314): ANAPC7, SCRN1, GPRC5A, CDK12, NFIB, GOLM1, FOXP1, RBM34, SLC38A10, F2R, ATP2C1, COX4I1, GFRA1, EIF2AK1, RNF41, DCAF7, TRIM21, PRKRA, USF2, MRTO4, CD24, NDUFA13, XBP1, PPIB, LAMA4, CCDC3, STXBP5, BTG1, NRIP1, VRK1, UBC, RAB7A, CCDC92, DPP3, DEAF1, FGFR1OP2, MKX, RAC1, ILK, MLLT1, CFL1, SENP2, ANKRD17, PLIN4, PLEKHA4, SSR1, IER5, MMP14, SUSD2, GNA12, COL4A1, SRPK1, SHISA5, PDK3, SLC1A5, TPD52, SLC25A33, MYL9, NOSTRIN, SNX14, DTX3L, JUN, PLOD1, SMARCD2, AKAP10, AZIN1, ORMDL3, BOD1L1, TASOR, PCF11, TBKBP1, GBP1, DSP, HK1, EHMT1, LDOC1, ABHD11, PLSCR1, TFF3, VCL, NUP205, WWTR1, RAVER2, MBD3, MORN1, KIAA1217, KDELR2, COL5A2, HAPSTR1, RECQL, PPIF, TAGLN, MRPL51, HNRNPDL, LITAF, SLC35C1, EIF4A3, TRMT1, MMP11, TMEM141, SH3BGRL, STX3, TPM2, CIAO2A, LRP1, AARSD1, CTSB, CPB1, HLA-DMB, EXOC3, ENAH, G6PC3, AP2S1, ATP6V0D1, GOLPH3L, CRABP2, PHETA1, SLC39A6, ELK1, MRPL32, TOR1AIP1, ABCC11, ATP6V1C1, C6orf89, FN1, SH3D19, CNDP2, PTMS, MAGED2, RNF19A, MAML2, GUK1, NGRN, CIB1, FAM174B, MAGI3, PCM1, CXCL14, PRELID2, ZDHHC5, ATP5ME, RPL8, SERPINA1, NSMAF, KIAA0232, SMAD4, MDC1, AMOTL1, MYO1C, NFU1, SPTAN1, SF3A2, NDUFS2, ZCCHC24, SMG8, RPS21, ANXA7, MISP, PLEKHO1, NCOA6, EMILIN1, CILK1, GBP4, MUC1, TALDO1, TMEM9, NDUFS8, GALNT7, SLC2A1, SAR1A, ALDH3B2, PSMD10, TMEM164, NOL3, ARHGDIB, APPL1, RAP2C, PRRX1, UBA1, OAS3, EIF3K, REV1, ABL2, MYB, CAMSAP1, ARFGEF1, UBE2B, MPG, MEAF6, SACK1A, LUC7L, ZNF740, MED13, DAP, MRPL13, PODXL2, PLP2, MACROH2A1, ANXA6, PIP5K1C, KANSL3, FBXL3, ACLY, NME4, COPG1, ZG16B, FHIT, CLIC1, TNS1, JUND, FKBP10, FMNL1, FBXW11, ARID5B, MAP1S, EMP2, GOLGA4, CSNK2B, ATRX, ARIH2, CRABP1, AFTPH, ARPC1B, IL4R, LUZP1, ADAM29, HMGB2, MRPL27, B4GALT1, GOLM2, SRRT, PRRC2A, LRRC45, ADPRS, FAM20B, MYADM, MRFAP1, CRY2, AZGP1, FNDC3B, CEP85, EVL, MYDGF, TAP2, SLC3A2, KCTD3, MARK4, APOD, DGKB, SPP1, TMBIM6, HLA-B, TBCCD1, PTPRK, LAPTM4A, PHETA2, GOLGA3, SVIL, SETD5, KXD1, RALGPS2, HEATR3, KTN1, STRBP, INF2, MDH1, SLC9D1, UBAP2L, MCM3AP, ST6GAL1, RAB18, PIP, NNMT, PSMB5, SEC31A, HDLBP, PI3, PAMR1, LMBR1, CANX, RAB11FIP1, IFI27L2, MEF2D, NRM, YWHAB, KLF6, SNRNP35, NACA, KHSRP, PTP4A1, HNRNPUL1, C1orf21, HNRNPF, VCP, USP21, OLFM4, TRAFD1, PPIL4, ZBTB41, PNN, IWS1, MLPH, SARAF, FGFR4, DEDD2, CELSR3, ANXA3, STRN3, TCEAL4, SEMA4B, GLO1, TPM1, SMR3B, LHFPL2, TFF1, FDFT1, ACAD10, PLS3, BLMH, HMOX1, CTNNA1, SNRPD2, UBR7, CSGALNACT2, CD151, CTDSPL, SEC61A1, SHLD2, HMGB3, TRPC4AP, FBXO38, USP4, KCTD5, ROCK2, DDX17, DAP3, LRRK2, FMOD, SELENBP1, NPLOC4, ETFB, TTLL1, GDI1, CNPY2, DENND2B, GART, PARK7, CDK14, NAPA, STK24, SF1, CTSZ, DIAPH1, LARP4B, DGAT1, KRT7, CAPN1, MRTFA, LAD1, APEX1, MRPS14, HSPH1, GINM1, PIGS, LIN7C, RAB27B, FBN1, LRRC59, SRGN, PIKFYVE, ITGB8, FDXR, HAUS4, SRSF7, NR4A1, MAN1A2, NEB, IFT172, LTV1, CEBPZ, FYCO1, TOMM7, LANCL2, SLC12A8, DIP2C, NLRP2, LCN2, ADD3, PTN, BGN, PIK3R1, GABPB2, TLE5, SCD, SPAG7, ZC3H6, PSMD13, PNISR, SMARCA2, FXYD6, ATP5F1B, CERS4, CREB3L1, SLTM, PIGO, COL16A1, VWA1, MRC2, PIGQ, ITM2B, CPSF6, MUCL1, C1orf122, CCP110, GPBP1L1, HSPA13, TMEM250, IFNGR2, L3MBTL3, MDH2, TMEM179B, AP2M1, PDE4DIP, PINX1, WBP2, DEK, CAST, MTDH, PSMB8, MIA3, CD74, RUSC2, CRISPLD2, QSER1, OSM, OCIAD1, MAP3K2, RAB6A, EML2, ST3GAL2, PSAP, MPHOSPH8, MYOM2, SPOUT1, COL3A1, HSP90AB1, SCGB2A2, NET1, DYRK2, CKAP5, APOC1, DCN, UBTF, POLR2E, VPS26A, PGK1, PLXNC1, TIMP3, LDHA, HNMT, NT5C3B, COL11A1, WDR41, COIL, IFT80, KIF20A, RGS4, RNF213, CPSF7, NEU1, PREX1, FBLN1, RTF1, MTMR3, TMED2, MORC4, TGFBR1, PPT1, CERS2, EIF5B, RPL4, SAP18, LTAP1, TECR, TPBG, GPNMB, NANOS1, RRP12, NDUFB10, CDK7, HLA-DRB1, ABR, ZNF292, ACTG1, AGL, AP3M1, CSK, IFI44L, MVK, TSC2, PPP1R9B, UBD, CYP4F8, SORL1, ARFGAP3, NDUFA12, RANGAP1, CALM2, IVNS1ABP, TUFT1, ATP5PO, APMAP, TC2N, DDB1, DCXR, LRATD2, NUMB, GATA3, EIF3A, SUMO3, HLA-C, RASGRF1, SOD2, PDGFRA, SERINC1, SELENOH, FGG, SDC1, DYNLRB1, SUPT5H, USPL1, HSPG2, BAMBI, MUC5B, RPF1, EXO5, LASP1, CACUL1, COL1A1, CD44, TIMM50, ANKRD12, FN3KRP, OTUB1, FIZ1, ITGB6, TNKS2, SIPA1L3, PRKDC, COQ9, EPO, S100A14, NUP62, CHD4, NDUFA11, AHNAK, PALS1, SLPI, GEMIN8, SRCAP, PDE3B, SAT1, CAB39L, CCDC50, STRADA, USP9X, S100A1, KIAA0930, BPNT2, WEE1, COX7B, PCYOX1, GANAB, JUNB, ZNF146, PCMTD1, SULF2, CAB39, VPS8, TLR2, CREB3L2, TMEM14C, TMEM125, MFAP1, UBB, TRIM28, SHOC2, CDC42BPG, POSTN, ERBB3, ITGB1, PKIB, PDIA4, MAGED1, SERBP1, VEGFB, RACK1, MT-ND4, CPD, MAN2A1, ATP6V1A, IGFBP4, CELSR1, MYH9, LRRC8C, IL13RA1, PACS1, STIM1, NAE1, MXRA5, PSME3, AARS1, TNFRSF12A, BTG2, TOM1, IQGAP3, SPG11, AP1B1, DGCR2, NARS1, NR3C1, PAPOLA, GSN, SCAMP3, GAPDH, ABHD2, PLXNB2, COL15A1, AEBP1, TET3, SERPINB6, NBR1, CDK6, NIPSNAP1, S100A9, XPO6, CCT3, MKNK2, POLR2A, LGALS1, TRAM1, CLSTN1, EIF2D, RPL23, MACROH2A2, PBDC1, FEN1, DCAF6, LCMT1, WASHC5, ZNF268, ELOC, THBS2, ZFP36L1, DDX21, KIF5B, HSPA5, CCAR1, PSME3IP1, CCDC186, SRRM2, C1S, SPRTN, PTP4A2, CNOT6, COL6A2, PCMTD2, MLKL, ZNF596, DOCK7, LY86, GSTP1, NCKAP1, GNL1, VPS4A, CALCOCO2, SELENOW, GGNBP2, CHD2, MYO5C, CHD9, ITPRID2, ELAC2, CST3, CDR2L, TTC8, RBBP7, TCTN3, ANKRD52, CSRP1, ZNF326, KLHDC3, DNASE2, ADSS2, NCK2, CFH, ATXN1L, LTC4S, PGRMC2, BNIPL, BCL9L, GPS1, COL4A5, TRAF3, GOT2, PNRC1, COL6A3, CLSTN3, MGP, ST6GALNAC2, AFDN, PHB2, ABCF1, CREBL2, PDCD6IP, GNAS, NRAS, ALDOA, PHACTR4, RHOA, AGGF1, PRPF8, ISG20L2, SPARC, APLP2, TLE2, TICAM1, PRKAR1A, TIPRL, LOX, SYNPO2, GSTM5, AAR2, MDM2, ARRDC2, TNC, SDC4, CALR, NFATC4, RHOB, CHD3, SPINT2, CHUK, ITGB4, PFN2, DYNC2I2, KDELR1, MTFR1, SFRP2, CSDE1, TAPBP, CTNNB1, EXOSC8, CHMP7, CTSD, U2AF2, THY1, SMAD2, WIPF1, PSENEN, PLEKHB2, TARS1, YWHAE, MLEC, EIF4EBP2, TPD52L2, PECAM1, POLR2G, TUBB, UBQLN1, FLNA, MSL1, ARHGEF38, DEF8, NDRG2, CREB1, TCF25, CFB, HLTF, GPC1, SLC44A4, PRKCH, KRT23, ZNF248, LCP1, TRIM26, EIF3H, ENDOV, FDPS, AP1G1, PDLIM4, ARRB2, RABL6, ZMIZ1, CNN1, NETO2, SCRN3, PPME1, ERBB2, FHDC1, MCM6, CCN1, AHCYL1, TMEM94, MTERF4, ZNF703, ZNF232, PLCB4, ACTN1, ARFGEF3, ATP5F1A, EIF3D, TAOK2, DCDC2, PPIH, RER1, EDF1, MYD88, ERP27, RPN1, SEC62, DNAJB2, INSR, IFT57, LSR, DUSP3, ABCD3, CASP14, WDR43, SYT7, MUC6, ANO1, ARHGAP35, SORT1, SMAP1, RNF167, TAF15, KRT19, SHMT2, RAB3D, CREBBP, BAZ2A, APPL2, ANKRD36, TAB2, PKIG, HIF1A, SERPINH1, RAB8A, ATP1A1, RIMOC1, CRIP1, AURKAIP1, RPS11, AP1G2, MCM7, PODXL, BACE2, CD33, FUS, ITGAV, PRRC2B, TENT5C, PGRMC1, HNRNPK, EIF3E, CD81, NUCB2, SLC39A7, TMEM79, MTA1, ZHX3, ZNF267, BAG3, GIGYF2, MYOC, TRIM25, IFT81, H1-0, MPHOSPH6, DHCR24, KLHL7, KCMF1, SLC35E2B, HNRNPM, FAM32A, PDXK, LSM14A, TANC1, NHERF1, RNASET2, CMIP, PIK3C3, RPAP1, TRAF7, NTRK2, CDC42BPA, BCAS3, TXNIP, FBXO5, SH3GL1, CLU, HYOU1, CSN2, EEF1A2, TTC9C, MLF2, IDH1, EFTUD2, MSLN, FOXRED2, FYN, NFS1, SNX19, KIF15, SLC38A2, CNBP, PTPN1, ACSL3, PTPA, S100A11, TOP2B, PIGR, UGGT1, EPCAM, DKC1, ARHGAP12, HLA-DQA1, SFPQ, POLE3, CORO1C, COG2, FASN, ADAMTS1, B4GALT4, IFITM2, MAZ, DHX57, ROCK1, DTWD1, YME1L1, KCTD10, NELFE, TBL2, ADIPOR2, TPK1, ATP6V0E2, MBD2, ARL5A, UFSP2, MYO19, SLC39A4, RBP1, DDI2, ATAD2, TUBA1A, CUTA, MUC16, RPL18, APTX, USP8, JMY, CCDC8, AP3D1, CTSC, MXRA8, TRIM22, CTSK, DIS3L2, HBS1L, ERAP2, LRRC58, ABCA3, LUM, ZNF358, ITGA6, UBXN11, HSP90B1, KREMEN1, LRPAP1, GNAI3, HNRNPU, LY6E, SDCBP, TFAP2B, BAZ1B, LMNA, SRSF6, SSRP1, CDK4, TMEM45A, RPS5, NUMA1, TOP2A, ZNF875, MPZL1, ZNF780B, TNFRSF4, TP53INP1, UROS, CHMP2A, SLC25A6, KDM1A, GPR108, ORAI2, RPL28, STARD10, HASPIN, DNAJA2, GREM1, ZNF836, CLTC, PLAAT4, ADCY6, CD47, SHROOM1, DOCK1, ABHD12, SLC25A29, DDX42, PPFIA1, GOLGA7, VEGFA, ACSM1, MYEF2, ZNF689, SLC22A5, DIMT1, SOD1, SQSTM1, LUC7L3, GOLGB1, ARPC2, SERINC3, DENND1B, HACD3, PPP6R1, PCNT, RPL11, DLG5, CLCA2, STS, DMPK, OSBPL2, MYL6, DCTN2, MSL2, PSEN2, ADAR, NFX1, NCKAP1L, GLUL, COL4A2, P4HB, OPA1, MRPL18, PPP1R11, PDCD4, VPS36, POP7, LGALS3BP, TMSB10, MRPS18B, CLMN, STARD3, TMED9, SENP6, PSMD3, MTMR10, DNAJC10, DLG1, ACTN4, THRAP3, EIF2A, ESR1, SLC30A6, CTTN, ARHGEF2, HSPBP1, MEGF6, C3orf18, SYNGR2, MRAS, ERLIN2, GOLPH3, ATP6V1H, FKBP15, COL5A1, GRN, C6orf62, DNAJB11, NFE2L1, RETREG3, UBE2Q1, SSBP2, ARPC5, PPP1R1B, ARCN1, HLA-A, ERGIC3, AMZ2, VEPH1, PAIP2B, NUCKS1, EIF2B4, SUPT6H, ACKR1, CHTF8, CAT, ASRGL1, H1-2, EGR1, GPI, CHLSN, PTTG1IP, ZFHX3, CGN, BRK1, ZC3H15, GRB7, FLOT1, SNX2, SUDS3, ARL6IP4, MTF1, MRPL12, FASTKD5, TSPYL2, FADS1, CD164, AHNAK2, MECP2, TIMP1, PLEKHF2, ZNF160, AKAP17A, ARHGAP39, FCGBP, GMPS, TRIP12, TSPYL4, CYTH2, RECQL4, MEX3A, MORF4L2, CTNNAL1, DDX5, IRAK1, EIF4G2, TNXB, SRSF4, SDHAF1, SFXN1, MTOR, EEF2, EWSR1, CALML5, ZDHHC9, ACIN1, ARNT2, TMEM147, USP5, SHROOM3, RRP8, ACVR1, USP22, ASPH, LNX1, SND1, LRRC31, DNAJA1, PSMB1, CD63, PDE4B, SETDB1, CTDSP1, HNRNPA2B1, LRIG1, DRC2, ZC3H7B, COL12A1, STK11, VIM, SYNM, ZNF274, GALC, BCAM, MS4A6A, A2M, DOK1, CWC22, SLC39A1, RTN4, GRB10, INTS3, TRPS1, COX16, VCAN, RNH1, CORO7, LTF, COX8A, PLEC, ATPAF1, ECM1, ZNF611, CPEB4, ZNHIT6, MRPL3, ZNF10, COL10A1, SAFB, ARFGAP2, HSPA8, COQ8A, RANBP2, AOC3, IDE, SMYD5, SLC31A2, NLGN2, AGA, HIF1AN, COL6A1, STT3A, FAM114A2, CBX7, IGFBP5, ZNF771, CYB5R3, COL1A2, PDXDC1, RNPEP, BCCIP, HTRA1, PIM2, LUC7L2, MAP3K7, BIRC5, WRNIP1, PTPRF, CD9, ADAM15, CREB3, MTNAP1, NBAS, MRS2, RHOC, PEG10, EIF3B, SMC4, TFAP4, BTRC, BTF3, NR4A2, TUBB3, BCL7C, THBS1, F11R, PGAP3, MATR3, ZNF3, NUCB1, PEA15, SZT2, UBA52, NUP43, ZNF839, MMP7, HOMER3, TMEM123, ENPP1, PINK1, ISLR, ARHGEF10, CCDC47, ORM1, CCND1, B2M, DERL1, ATP5MG, SCYL1, DUSP4, CAVIN1, NECTIN2, NIPAL3, XRRA1, AMPD3, HLA-DRA, HADH, MS4A7, PKM, NOTCH3, CEMIP, ELF3, JCHAIN, ATP1B1, ADNP, DYNC1H1, FAM219B, SEMA5A, SSR4, SCGB1D2, CKB, CTDP1, APP, MVP, METTL9, MYO6, S100P, HDHD5, CCDC43, PRDX1, ANKRD30A

Column: oncotarget-07-80967-s004.xlsx-Sheet1-Unnamed_10
Caption: and gene and exon annotations for these circRNAs are provided in Supplementary Files S2, **S3**
Genes (621): COL2A1, AHNAK2, SEC61A1, KLHL5, C17orf75, DNMT3B, LAPTM4A, RHOA, MLLT6, CSRP1, COL6A1, SLC12A2, ELAPOR1, REXO4, CSTB, GDI2, HTRA1, CA9, SLC39A9, HNRNPU, MYLK, CITED4, ANLN, HLA-E, OAS1, SAT1, ELP4, UBD, WDR43, ZC3H15, BAG1, COL6A2, BCAM, FN1, GBP1, ABCA3, PGRMC1, TAF15, ASPNAT, ZBTB41, MFGE8, NPLOC4, ZNF160, MAST2, NUCLEOLIN, EHBP1, SHMT2, PRELID3B, COPRS, MRPL21, MRC2, SCD, PLIN4, POGK, RIN2, SRPRA, ABHD11, GALK1, MACROH2A1, ATP13A3, TUG1, MUL1, KIAA1191, HIVEP3, TMEM123, FAM171A2, WBP2, LARS1, NEURL1B, MRPS26, EGR1, MYH9, ATXN7L3, UCK1, ATP6V1A, POLDIP2, UNC93B1, ATP6V0E2, ZBTB7B, TMSB10, UBC, MMP7, MMP11, SPP1, RNF187, SMC1A, CALM2, HLA-C, TEAD2, NR1H2, PMP22, MARCKSL1, COL6A3, PLAAT3, CRTC2, LY6E, PSME3, JUNB, CSPP1, TRIM67, HERC1, COL3A1, CLCA2, EIF5B, UBR4, TAGLN2, TOMM70, OTUB1, ARHGEF19, AGRN, EMP2, TRAPPC1, ZMYND8, ASAP1, HSP90B1, TSPYL5, CANX, C3, SMAD2, POLL, FREM2, LCP1, ZNF267, PEMT, TFRC, SNAPIN, CD74, EDF1, RPL18, GMDS, CPSF6, ZC3H6, ELN, KIF2A, STRN4, SPON2, MVK, XPO5, CHAMP1, SNX3, VARS1, PPP2R5E, HLA-A, RB1CC1, B4GALT1, RPL13A, MLF2, MEA1, PRKACB, HSBP1, TMBIM6, CCT6A, CYBB, DSC2, TNC, PDE4DIP, ORM1, COX6B1, NEDD9, NDFIP1, COTL1, BLMH, DCN, RRBP1, TPD52, CSDE1, DDR1, GOLGA4, AEBP1, H1-2, TRIM28, KCMF1, OLFM4, ARHGAP35, CSN3, KRIT1, PADI2, PLOD1, CD44, BET1L, RNF13, BPNT1, GSK3A, BMERB1, UQCR11, APOD, COX6C, ANKRD12, CALR, ARHGAP12, MRPL51, IRAK1, POLR2A, SOD1, SETD5, SCAMP3, RELA, SAE1, LIMK1, AP3D1, MLLT1, SORBS1, BSDC1, GK5, IREB2, SMARCA4, ACTG1, UTP18, MRPL2, HYAL2, INTS8, TPM1, SERINC1, SPSB2, MUC6, PDCD6IP, B4GALT3, KPNA2, NRDC, CUL1, IFITM2, CASP14, LDHA, THRAP3, RBM43, TGFB1, HNRNPUL1, PEBP1, FAT2, HLA-DRA, GPRC5A, XPNPEP1, FARP1, ESRP1, CD46, MAP3K7, ZDHHC5, PRAF2, ZNF337, ANXA1, TDP2, RABL6, FBN2, DAP3, SFPQ, PSAP, SLPI, PTTG1IP, ENC1, GIMAP6, IMPACT, NFIC, NPRL2, TMEM250, MT-ND4, PTPA, ITGB3, CDH1, MTDH, PUF60, SEC31A, GOLGA3, ACVR1B, MUC4, STMN1, ENO1, TPX2, SRSF3, APP, RCHY1, CALM1, A2M, LRP3, SCGB2A2, ZBTB10, KRT5, HAND2, ITGA10, CNPY2, TRAM2, LTAP1, MTHFD1L, BTBD9, MORN2, ADAM10, PPP2R1A, BOC, BNIP3L, JUP, RAC1, SLC30A6, YKT6, RBM5, RCAN1, RACK1, SLC2A1, MRPL58, HLA-B, MYL9, LDHB, PRDX2, LTBP1, XPO6, COL1A1, ATP5F1A, C1orf122, NR4A1, DNAJA1, COL4A1, EIF4G2, LRRC59, AIP, TRPS1, ABI2, PLP2, MYOF, SEC62, SLA, CDCA8, SAFB, WIPF3, P4HB, SYMPK, LTF, ANO6, UBA52, PRRC2B, PKM, SPATS2L, OXSM, FUS, FABP7, NOP16, ANKZF1, APLP2, DIAPH1, BCL7C, IQSEC1, NDRG2, ANGPT1, PCDH1, PTP4A2, SHQ1, TIMELESS, ANAPC7, TOP2B, LUC7L3, PAIP2B, KIF20A, EMC1, SMG7, NFYC, MMP14, CLDN7, SMARCC2, ZNF608, TPT1, MCM7, CBLL1, CALCRL, GSN, MCL1, ALOX15B, AIMP1, SLC39A4, ARHGEF9, ID3, ISG20L2, EIF2AK1, NUCB1, MAD2L2, ARPC1B, HDLBP, CCND2, PDZK1IP1, TGS1, TALDO1, RARRES1, ITPRID2, IGSF8, PTMS, LAIR1, DYNC2I2, AHNAK, APH1A, KDELR2, TRMT13, RPL8, CLU, PLXNB2, EPG5, SMC4, MCRIP1, CCNY, NUP85, POMGNT1, VIM, EEF2, SMARCD2, MDK, DUSP16, PTPRF, RASL10B, ACTN1, SLC38A2, FRMD4B, EIF3A, RDH10, MAZ, FYN, FMOD, KLK6, LRP6, SELENOH, CTSD, FKBP5, PSME4, HIP1R, SPHK1, PPT1, WDR46, DDX42, SRSF2, PRAME, ANP32B, KRT81, GPI, NAA10, RHOC, COL1A2, RPN1, TAGLN, GNAS, TRIAP1, MYC, DERL1, PHGDH, PHF14, DHCR24, AARD, DUSP1, IFI30, PTN, LGALS3BP, MTF1, EID2, ITPR3, CCAR2, UBQLN1, DDIT4, FLOT1, PSMB5, BIRC5, MUC1, PCBP4, MSN, CD81, PCMTD1, BGN, S100A9, CD9, CALM3, COX16, CXCL9, SPCS3, ARHGEF11, NSD1, RPS11, DNAJB6, CRISPLD1, FLOT2, TM9SF3, DDX5, RBM3, HSP90AB1, UBA7, MUC16, GANAB, GSK3B, SMR3B, LMNA, PRDX5, ITM2B, ARCN1, HDGF, POMT2, XBP1, KDM1A, RAB7A, GDI1, CALML5, CWC27, FDFT1, LSR, ZNF816, TARS1, BTN3A2, DYNLRB1, FIGNL1, MED12, APEX1, B2M, IFI27, DUS1L, PXYLP1, CALHM2, EIF4G1, ABCF1, TMEM9, SP100, CCN1, TECR, H2AZ1, ANKRD52, SLC9D1, IGFBP4, OPRPN, CFB, ILF2, NET1, CHI3L2, CD63, CSRP2, POSTN, SDC1, MAPK13, RTN4, FARSB, COL11A1, ARHGDIB, PLXND1, EGR3, DDX41, FADS2, HIF1A, CCNF, PSMD8, NDRG1, SERINC2, CKB, MTA1, HP1BP3, PI3, MRPS18B, HLA-DPA1, GLUL, AZGP1, SRSF4, SNX2, G6PC3, DCAF8, CALU, HMOX1, HSPA9, UBE2B, MGP, ACTN4, CLDN1, HNRNPA2B1, CLTC, CRIP1, ARMC6, RECQL5, GUK1, ZNF146, ZNF117, APOE, STAC2, KRT7, DYNC2I1, GRN, ITGAV, ATF7IP, ADAR, ARFGAP2, STARD7, SRPK2, TXNDC11, ATE1, DENND1B, U2AF1, ARL6IP4, FDCSP, PRRC2A, WRNIP1, KRCC1, DHX9, PFN1, GALNT14, CLMN, TJP1, NFIA, NRM, IRF2BP2, RPA1, SLC3A2, SERPINA3, NDST1, CAPNS1, PAK4, LAMB1, DGCR2, SRRM2, ZFP36L1, NAT10, SURF1, CTNNB1, CTSB, RBM12, NUP62, NME4, SCPEP1, ZBTB35, DMTF1, UQCC2, DPYSL3, GALNT2, RASAL2, TIMP1, SHISA5, SIK2
